Gene lists read by software from the paper's tables and supplementary files (Rummagene). Names were converted to human gene symbols, whatever the organism studied; row order is not kept.

Genes (5): CD19 CD4 IL7R PCSK7 PDCD1
Column: cells-11-03226.nxml--Unnamed_7

Paper: PMC9600421
